Paper: PMC5784000
Gene lists read by software from the paper's tables and supplementary files (Rummagene). Names were converted to human gene symbols, whatever the organism studied; row order is not kept.

Column: 11095_2017_Article_2298.nxml--Formulation_code
Caption: As shown in Table **III**  Network Parameters of PEGDA 700 and 250 Formulations Loaded with 10% w/w of Varying Pore Forming AgentsC1C2C3C4C5C6C7C8C9C10C11C12C13C14C15C16
Genes (10): C2 C3 C5 C4A C7 C12orf57 C6 PLAC8 SUPT20H C9
